Gene lists read by software from the paper's tables and supplementary files (Rummagene). Names were converted to human gene symbols, whatever the organism studied; row order is not kept.

Genes (6): IL10, IL17A, IL1B, IL2, IL6, TNF
Column: v1.xml-Table_1-Cytokine

Paper: PMC8130813
